Paper: PMC6764301
Source: Rummagene, which extracts columns of genes from supplementary tables. Genes are given as human symbols even where the study used another organism, and not in the table's order.

Column: AMS-15-34153.nxml--Genotype
Genes (5): TEAD1, VDR, CYP27B1, DBP, CYP2R1
